Paper: PMC4446054
Source: Rummagene, which extracts columns of genes from supplementary tables. Genes are given as human symbols even where the study used another organism, and not in the table's order.

Column: v1.xml-Table_3-Gene_symbol
Genes (177): NLRP1 AMD1 TOGARAM1 CASP8 DOT1L COL7A1 UBE2D3 PAN2 DPYSL3 PPFIBP1 CDC42BPG IL6ST KLHL22 SKAP2 PDSS2 RNF115 OPTN PICK1 CCPG1 C19orf33 XPNPEP3 RNF145 RAB31 IGFBP5 MORC2 ESD AP5Z1 FARP2 PLEKHG6 RNF141 KALRN CRAT GPC1 ITGB7 APOL4 PON2 TAB2 DGKZ ENGASE CARD14 DOP1B CD164 DCBLD1 SS18L1 MDK ITGA2 TOR1B ZNF704 SETD7 STIM1 UNC13B SNX14 PDLIM5 HDAC5 ACACA MAN2A1 NUMB TMEM201 PTEN RPL36AL CYLD GPT2 RAD51D MIGA2 ANXA7 AKR1C3 TAF10 DST LTBP1 LY75 ANXA1 DDB2 ASCC2 GGA1 ACVR1 BHLHE41 SAMD9L POFUT2 CD44 NARF MARCHF5 DNAAF9 CCND1 ANTXR2 UGT1A8 NUP42 HMGN3 TENT5A NFIA PNMA1 GPRC5A LIG1 CYP4B1 LSP1 PPP2R5C REEP3 LFNG PLSCR3 CBLC PAK1 EZH2 BIRC2 GATA2 SH3BGRL FBXL5 MCU VCAN AEBP1 ACOT11 PSEN1 SMIM14 CACNA1D PLA2G2F FKBP3 AFMID LONP1 DHX8 CPSF3 HEG1 CGN AHCTF1 AKAP1 TCIRG1 CEACAM1 RCAN1 LSG1 RECQL5 AUH CSAD CHAF1A NEDD9 TNFAIP2 CEP164 BTN3A3 MAPKAPK3 CAMK2N1 MAP3K7 SLC25A24 UGGT2 SHOC1 TBC1D4 PDE4DIP USP36 VEGFA OTUD7B SIPA1L3 TINF2 F3 AGPS KIAA0930 NOAZFP SLC19A2 CRISPLD2 RPS23 GRB7 GNPDA1 AARS2 SH3D19 ARMH3 ATAT1 MGST2 HOOK2 COPB2 SLC12A6 ABCA5 SLC35D1 POLE GSE1 PTGR1 SIPA1L2 PAPSS1 ZBTB4 TRAF4 FAM117B ALDH16A1 DHRS7 ACOX3
